Paper: PMC6976289
Gene lists read by software from the paper's tables and supplementary files (Rummagene). Names were converted to human gene symbols, whatever the organism studied; row order is not kept.

Column: aaw6938_Tables_S1_to_S5.xlsx-TableS2-Unnamed_1
Caption: Table S1
Genes (139): ABCC3 ABCG1 ADAMTS1 ADGRF1 ADIRF AFAP1L2 AFF3 AGR2 AKR1C1 AKR1C3 ANOS1 ANXA8L1 ARHGDIB BCHE BHLHE41 CA12 CACNA2D4 CARD16 CASP1 CCDC3 CCND2 CD24 CDH11 CDH18 CELF2 CEMIP CHRDL1 CLIC3 COX7B2 COXFA4L3 CPVL CSF2RA CST1 CST6 CTHRC1 CTSC CXCR4 CYP1B1 DAPK1 DMD DSC2 DTNA EHF EMB EPHA3 EREG ESM1 EXD3 FAM133A FAT3 FGF5 FHL1 FILIP1L GASK1B GBP2 GDF15 GJA1 GLUL GPRC5C GSPT2 HAS2 HLA-DRA HLA-F HMGN5 ID3 IFI27 IGSF3 IL11 IL6 INHBB KCNK1 KHDRBS3 KISS1 KLRC3 KRT81 KRTAP2-3 KYNU LAPTM5 LCP1 LEF1 MAGEA3 MAGEC1 MAL2 MMP1 MPP4 NALF1 NEDD9 NNMT NTN4 OLFML2A PBX1 PDE1C PHGDH PLAAT4 PLCB1 PRR16 PRSS2 PRSS3 QPCT RAP1A RARRES2 RBM47 RGS4 RIMS2 RNF128 ROBO1 S100P SAA1 SCNN1A SDR16C5 SEL1L3 SERPINA1 SH3BGRL SHISA3 SLCO1B3 SLCO3A1 SLITRK5 SOCS2 SORL1 SOX4 SPANXB1 SPANXC SPINK4 SPON2 SRGN ST6GAL1 SUSD5 TENM3 TFAP2C TFF1 TFF2 TFF3 TLR4 TMEM156 TMEM163 TNFSF10 TSPAN8 ZG16B ZNF804A

Column: aaw6938_Tables_S1_to_S5.xlsx-TableS3-Unnamed_1
Caption: Table S1
Genes (211): ABCC3 ACSS1 ADAMTS1 ADIRF AFAP1L2 AFF3 AGR2 AKR1C1 AKR1C3 ANOS1 ANXA8L1 AOX1 AREG ARHGDIB ATP8B2 B4GALT6 BCHE BHLHE41 BMP4 CACNA2D4 CARD16 CASP1 CCDC3 CD24 CDH18 CEBPD CELF2 CEMIP CFAP45 CFB CHRDL1 CLDN4 CLIC3 CLU CNKSR2 COCH COL5A1 COX7B2 COXFA4L3 CPVL CREB5 CSF2RA CSGALNACT1 CST6 CTHRC1 CTSC CXCR4 CYP1B1 DAAM1 DAPK1 DCLK1 DENND2D DHRS3 DMD DNAH2 DOCK10 DSC2 DTNA DUSP10 EMB EPHA3 ESAM ESM1 EVA1A EXD3 FAM133A FAM24B FAT3 FGF5 GALNT18 GASK1B GBP2 GDF15 GJA1 GJB2 GPSM3 GSN GSPT2 GSTM3 HAS2 HLA-B HLA-DRA HLA-F HOXC6 ICAM1 ID4 IFI27 IFIH1 IFIT1 IFIT2 IGF2 IGFBP1 IL11 IL1R1 IL6 IL7R INHBB IRX3 KCNK1 KHDRBS3 KIAA1217 KISS1 KLRC3 KRT81 KRTAP2-3 KYNU LBH LCP1 LEF1 LOXL4 LRRC2 LY6K MAGEC1 MAL2 MAP2 MMP1 MPP4 MX1 MYO5C NALF1 NAP1L5 NEDD9 NEK6 NNMT NRXN3 NTN4 OLFML2A PARD6B PATJ PBX1 PDE1C PDE7B PEAR1 PELI1 PELI2 PHC1 PHGDH PLAAT4 PLCB1 PLCXD2 PLEKHA7 POLR3G PON2 PPP1R1C PRAG1 PRR16 PRSS3 PTGES QPCT RAB17 RARRES2 RBM47 REPS2 RIMS1 RIMS2 RNF144A ROBO1 S100P SAA1 SACK1H SCNN1A SDR16C5 SEL1L3 SEMA3A SERPINA1 SH3BGRL2 SHISA3 SLAMF7 SLC16A4 SLC44A5 SLC4A7 SLC7A2 SLCO1B3 SLCO3A1 SLITRK5 SNCAIP SOCS2 SORBS2 SORCS2 SORL1 SOX4 SPANXB1 SPANXC SPINK4 SPON2 SRGN ST6GAL1 STMN3 SUSD5 TACSTD2 TDRP TENM3 TFAP2C TFF1 TFF2 TFF3 TGFA TGFBI TLR4 TMEM154 TMEM156 TMEM163 TMT1A TNFSF10 TSPAN8 UBR4 ULK2 USP44 ZG16B ZNF415 ZNF804A
